Gene lists read by software from the paper's tables and supplementary files (Rummagene). Names were converted to human gene symbols, whatever the organism studied; row order is not kept.

Genes (159): IKZF3, TGFBI, TPM1, PTPN7, CD7, BCL11A, ACTN1, SLC2A3, GZMB, ICOS, FHL2, CTSW, IER3, AQP1, CALML3, LTB, CTTN, LYPD3, LGALS1, LIMD2, CD28, CD5, AXL, ALDH3A1, HEYL, POSTN, CCR6, RASSF5, FRZB, PPP1R16B, CLIC4, CD247, SELENBP1, PYHIN1, ITK, LSP1, EHF, BGN, MT1X, DSG2, CSTA, LAMC2, INPP5D, SERPINH1, S100A9, CD8A, SERPINE1, SELPLG, CALD1, MYADM, MEIS1, ZAP70, CD3G, CD3E, TACSTD2, RAB25, PFN2, LAMB3, ASPH, SPP1, LAX1, IL6, CST7, CD3D, SIRPG, PDGFA, GZMK, DSP, DUSP10, PRKCB, CD151, LCK, FAP, NRP1, IL21R, GIMAP7, NFIA, THBS1, LAT, PDZK1IP1, TGM2, BATF, LIMA1, ACAP1, CTLA4, ITGAL, IL2RG, ARHGAP4, TNFRSF12A, IRF4, CAV1, TAGLN, FN1, LAMA3, BIN2, ANKRD44, PARP15, SH3KBP1, IKZF1, SLA2, LRRC32, PKIG, TIMP1, ESD, LGALS3BP, CD96, CTHRC1, ADM, RAB13, TIGIT, DSC3, P2RY10, TRIM29, LY9, PLAU, GADD45B, ARHGAP9, SLPI, PHLDB1, MFAP2, TBC1D10C, SEMA4D, TNFRSF18, FERMT2, SASH3, CCR7, NHERF1, MAGEA4, SPOCK2, CD52, AKAP12, EHD2, CD6, PRSS23, TRAF3IP3, STAP2, CXCR6, OCIAD2, CD2, TNFRSF4, ELF3, ICAM3, SIT1, CAV2, CORO1A, APP, FGD3, CLEC2D, CXCR3, ITM2A, SLC7A5, NNMT, CD27, MAP4K1, SH2D1A, S100A4, PHLDB2, SLAMF6, SGCE
Column: Table_1.xlsx-S1-id
Caption: hazards regression model. Finally, 12 hub genes were identified, and HCDscore were calculated ( **Table S9**)  Identification of hub cell differentiation-related genes using multivariate Cox regression  Click here for additional data file

Genes (37): LRP1B, PARD3B, CCSER1, CAT, EGFR, PARD3, CSMD1, PRELID1, BIRC2, MSTN, ALG10, CA9, DPYD, NCKAP5, MRPS12, ADCYAP1, KIAA0825, AUTS2, RBBP8, FAT1, CYB5A, PTPRD, ADRB3, BRCA2, TUBA3C, CDKN2A, SNAI2, CACNA1C, MYC, AOX1, BMP6, PTP4A1, COX5B, FGF9, AADAC, LRRN3, AGPS
Column: Table_1.xlsx-S5-genes_in_wide_peak

Genes (34): CD44, GRK2, ACTL6A, CACNA1B, CLK1, CLXN, GJB2, EIF4EBP1, PGM5, GLS, BIRC3, FRY, ALG10B, MBNL1, POU5F1B, CDH13, PHF3, CCND2, CPM, BCR, CTTN, RPS16, IMMP2L, ACTR1B, RAB24, PDE4D, NOTCH1, GALR1, CETN1, BPHL, CD72, BCL2, AQP4, LANCL2
Column: Table_1.xlsx-S5-Unnamed_5

Genes (31): DSP, MMP7, TYMS, HSPD1, CDH7, PPFIA1, AP2M1, FGF6, ZNF658, IFNG, IFT88, CPNE8, CDH2, ELF5, NSD1, CNNM3, MPHOSPH6, EHMT1, EYS, GNAZ, PPDPFL, ACTB, SEC16A, INPP1, MBP, MME, ATP5F1D, PC, BAGE, FGFR1, SUPT5H
Column: Table_1.xlsx-S5-Unnamed_6

Genes (31): STAR, YES1, MMP20, TESK1, FKBP4, DVL3, AZU1, EDN1, BCL2L2, KDM2A, P2RY1, MYO1B, ZAR1L, ZFP36, AGPAT2, SPATA31A7, FADD, MXD3, HSPA13, ANKRD39, ACAT2, GNA12, LYZ, VPREB1, HSPE1, SYT10, CAPRIN1, SAP18, NFATC1, FECH, DSC1
Column: Table_1.xlsx-S5-Unnamed_7

Genes (32): PLCL1, SLC1A2, USP14, CCR6, PTX3, ACP1, GMFG, SERPINB1, EGFL7, FOXM1, ASNS, CNTNAP3, GPER1, YAP1, TOP3B, TPTE, RHOD, BIN1, ASH2L, TLN1, KDSR, CEBPE, NAB1, DSC2, MDM2, ANO1, ACAT1, NDUFB5, ZNF236, FAM178B, GJB6, HCN2
Column: Table_1.xlsx-S5-Unnamed_8

Genes (32): ANKRD20A1, CTDP1, GRP, LFNG, ACRV1, THOC1, APOB, NRIP1, PIK3CA, KCNA1, RAP1B, ESR1, TPM2, BUB1, CMA1, RAB36, PDHX, CFAP300, SYT12, BSG, STAT1, BAG4, DSC3, AMPD1, PAK4, SEMA4C, RAP2B, LATS2, F13A1, BZW1, AZGP1, INPP5E
Column: Table_1.xlsx-S5-Unnamed_9

Genes (30): CLUL1, NUDT1, ANKRD36B, ERLIN2, STAT4, RBM11, YEATS4, RUSC2, C11orf86, SOCS6, LMAN1, CDC34, FJX1, PPM1F, DSG1, SIAH2, CRYL1, KCNA5, LTB4R, DBI, SOX2, FOXF2, DLL3, APLP2, RHOB, GPR31, CALCR, TMEM123, ATP1A1, SATB2
Column: Table_1.xlsx-S5-Unnamed_10

Genes (30): ABTB2, SSR3, SF3B1, AKR1B1, FAHD2B, APOA1, FOXC1, IL17D, LGALS13, ENOSF1, ANKRD13D, DSG2, DDX1, BCL9, ZNF516, CIRBP, FXR1, GRM1, PRAME, EN1, CREB3, HMGA2, ZNG1E, KCNA6, PDGFA, KRIT1, PLPBP, CTSG, HIBCH, MC4R
Column: Table_1.xlsx-S5-Unnamed_11

Genes (28): DSG3, CNN2, BPGM, CLRN1, MOB4, NDUFA9, PMS2, MFSD6, CDK6, SAMSN1, APOA4, COLEC12, DYRK2, SIT1, PAF1, ERCC3, NARS1, DAD1, E2F6, DDHD2, ANKRD23, IGF2R, PAMR1, CASQ2, GCNT2, TSHZ1, XPO4, EIF2B5
Column: Table_1.xlsx-S5-Unnamed_12

Genes (28): SARS2, PRKAR1B, KIF25, CD226, ADGRA2, KCNAB1, GBA2, CCT2, MRPL57, EHF, COL1A2, BRAF, FOXG1, BAGE5, ANKRD36, USP13, GLI2, FOXD4L3, NINJ2, CD2, APOC3, CFD, GMDS, NABP1, HPCAL1, SPATS2L, SERPINB2, MEP1B
Column: Table_1.xlsx-S5-Unnamed_13

Genes (28): GMPS, SAMD4B, BAGE4, FRS2, LSM1, ATP8B1, PPIL3, CD58, RAC1, ECE2, EEF1AKMT1, AKAP19, TXNL4A, GPR17, ARID3A, NTF3, GZMH, CYP3A7, COMMD9, ARCN1, HIVEP1, ARHGEF39, CALD1, LPA, TAF4B, ID2, FOXD4L4, RSPH14
Column: Table_1.xlsx-S5-Unnamed_14

Genes (26): ADNP2, GYPC, CPSF6, EFNA2, MAS1, SLC33A1, APIP, NSD3, FCGR1A, CASP2, RPA3, BAGE3, KCNF1, TTR, IRF4, NIF3L1, GZMB, GGTLC2, SERPINB5, ABCC5, MED29, SKA3, NEMP2, RAD52, CYP3A4, ATM
Column: Table_1.xlsx-S5-Unnamed_15

Genes (24): SERPINB8, MICU2, MAP3K4, CYP3A5, FSCN1, RTTN, FXYD2, HNRNPC, MAK, KDM5A, TRIM44, BOLL, CDK5, CCDC107, ELANE, KCNS3, IL1A, B4GALT6, AAMP, BRF2, TSC22D2, LRFN1, ALG3, WIF1
Column: Table_1.xlsx-S5-Unnamed_16

Genes (27): P2RY14, FMO5, PLEKHG2, SPATA31A6, ZDHHC20, GAMT, ZNF280A, CHRM2, CYP51A1, KCNMB2, TRAPPC8, SERPINB10, IL1B, NAT10, MMP14, CXCR5, AGXT, ZNF12, ALPL, CIMIP2B, MATN3, ZNF703, IRAK3, KCNG2, NEDD9, AFDN, SLC6A12
Column: Table_1.xlsx-S5-Unnamed_17

Genes (26): RERE, MYCN, RAB11FIP1, GRIP1, CBL, LIPI, NQO2, SLC6A13, PLCH1, DLX5, ALPI, IL1RN, TIMM50, MYH6, SALL3, COQ10B, GJA5, SERPINB13, AIMP2, GPX4, OPRM1, MCF2L2, ZNF280B, CLCN1, RNF138, PRR5L
Column: Table_1.xlsx-S5-Unnamed_18

Genes (24): GZMM, INHBB, PLPP5, SERPINB6, MAFK, MYH7, FBXO17, PMAIP1, ANKRD44, ODC1, RNF125, CD3D, LDLRAD3, ATP11B, TEAD4, PRKN, DPP6, TIPARP, LEMD3, ALPP, ADGRB2, TIMM21, DLX6, GJA8
Column: Table_1.xlsx-S5-Unnamed_19

Genes (24): ARHGEF26, GOT1L1, PALM, MARS2, CD3E, POTED, DYNC1I1, LAMP3, PCMT1, EID2B, KLHL14, EN2, NEDD8, HMGCS2, MAD1L1, TMX3, ALPG, TULP3, IL22, RAB27B, C1QA, LIMS1, RPS7, SERPINB9
Column: Table_1.xlsx-S5-Unnamed_20

Genes (23): VWF, GAREM1, HSD3B1, PDCD2, MYO7B, RRM2, CD3G, SERP1, C1QB, SERPINB3, EPHA1, POLR2E, FBXO27, NFATC4, TMBIM4, ATIC, ZNF407, EPO, KCNMB3, EIF3B, LETM2, TYW5, RREB1
Column: Table_1.xlsx-S5-Unnamed_21

Genes (22): LGALS16, NOVA1, RFTN2, CNDP2, POLRMT, HSD3B2, GPR171, KIF1A, SSR1, NPHP1, FGF23, GNB2, C1QC, ZNF639, EPHB6, PLG, CHEK1, SERPINB4, SLC35E3, CYTH3, SDC1, CHST9
Column: Table_1.xlsx-S5-Unnamed_22

Genes (23): PEX5L, CCDC102B, KCTD18, NRL, BARD1, IGLL5, EID2, PROC, CRYAB, EZH2, CA6, IL26, PRTN3, SLC25A52, GNG11, AP5Z1, TCF4, SELENOT, SOX11, TFAP2A, DYRK4, PSMB1, IGSF3
Column: Table_1.xlsx-S5-Unnamed_23

Genes (21): KDELR2, DDX6, IFNL2, RPS6KA2, OXA1L, CAND1, CAPZB, PTBP1, AKAP3, ADAM17, GNGT1, GBX1, P2RY13, DCUN1D1, PTPN4, RBFA, SERPINB7, NGF, BCS1L, DSG4, TUBB2A
Column: Table_1.xlsx-S5-Unnamed_24

Genes (21): RPS15, SGO2, RALB, GPR87, SAXO6, CASP9, BOK, TNFRSF11A, RIPK1, TPO, IFNL3, RAD51AP1, ADAP1, NHLH2, AGFG2, DDX10, SLC22A1, KLHL24, SLC66A2, MNX1, PCK2
Column: Table_1.xlsx-S5-Unnamed_25

Genes (22): PRP4K, DLAT, C2orf69, RANBP2, IFNL1, TSPAN9, RUNX3, IQCE, ABCF3, CHRND, NOTCH2, EIPR1, HTR5A, NETO1, SUCNR1, NUP107, TXNL1, STK11, PRKD1, SLC22A3, LRCH4, KCTD1
Column: Table_1.xlsx-S5-Unnamed_26

Genes (21): SCTR, MCM7, NCCRP1, ERC1, SUN1, INSIG1, TNFRSF8, DPAGT1, CHRNG, MADCAM1, SLC22A2, PARD6G, CCNL1, PSMB5, VSNL1, GCM2, NRAS, LLPH, CCDC178, PARL, ONECUT2
Column: Table_1.xlsx-S5-Unnamed_27

Genes (21): PLPP2, GALNT8, KCNH2, SLC20A1, FTCDNL1, PXDN, PDZK1, P2RY12, CD83, DRD2, PSME1, HELB, MFN1, CNDP1, VPS4B, SOD2, SYCN, NPTX2, CDA, COL4A3, WIPI2
Column: Table_1.xlsx-S5-Unnamed_28

Genes (20): VEPH1, MED16, CDYL, KLF11, PSME2, TBXT, RAB3IP, ITFG2, PRKAB2, YEATS2, MALT1, SULT1C2, CDK11B, KEL, SELENOV, INTS1, ETS1, DIPK1C, COL4A4, OCM2
Column: Table_1.xlsx-S5-Unnamed_29

Genes (21): MCCC1, PCOLCE, FDX1, COL6A3, PHLPP1, TSN, PTGFRN, EIF2AK1, EIF2A, PRMT8, RABGGTA, ASAP2, HSPE1-MOB4, BEST3, ACP7, LY86, NDUFB2, TBP, CDC42, FSTL3, CBLN2
Column: Table_1.xlsx-S5-Unnamed_30

Genes (18): TCP1, FLI1, FBXO15, EEF1E1, MED12L, CD52, NEDD4L, PDK4, MRPL47, SYCP1, PARP11, APC2, TAF1B, PAX8, SNX8, NOS3, RNASE1, CRYBA2
Column: Table_1.xlsx-S5-Unnamed_31

Genes (18): WDR7, MALL, SLC37A4, ANO2, ABCA7, SPATA31A1, MRM2, TBX15, MSRB3, RANBP9, PEX1, CNOT4, CYP27A1, GNB4, RCC1, RNASE2, ITGB1BP1, DOK6
Column: Table_1.xlsx-S5-Unnamed_32

Genes (19): PIGN, ECI2, GET4, CLCN6, DYNLT2, ZMAT3, PIP, SPATA31A7, RNASE3, GRIK4, ROCK2, DES, LRRC10, TSHB, FERRY3, PTGR3, SBNO2, ERICH6, MARCO
Column: Table_1.xlsx-S5-Unnamed_33

Genes (17): PON1, TIGAR, PRSS1, CSDE1, CLCNKA, SMIM21, DYNLT1, CCZ1, RNASE6, CDH20, GREB1, FARS2, TBL1XR1, DTYMK, GUCY1A2, ARHGAP45, DDX18
Column: Table_1.xlsx-S5-Unnamed_34

Genes (16): EPHA4, H2AX, MAP6D1, PRSS2, THBS2, LAPTM4A, CLCNKB, WNK1, SHC2, SALL2, MIOS, CDH19, PON2, RPP40, GCC2, H2AC18
Column: Table_1.xlsx-S5-Unnamed_35

Genes (18): B3GNT5, HMBS, ACSL3, PON3, CNR2, SIRT5, DHX36, RNF216, ZNG1F, BCL2L11, RAX, EZR, ADIPOR2, DAZAP1, TGM1, TAS2R38, H2AC20, RNF144A
Column: Table_1.xlsx-S5-Unnamed_36

Genes (18): PTN, ZNF853, FN1, PDIA6, ATP9B, PABPN1, FAM50B, VIP, SPATA31A1, FGF22, HSPA8, ACTR3, WNT5B, KLHL6, COL16A1, TAC1, H2BC21, ST8SIA3
Column: Table_1.xlsx-S5-Unnamed_37

Genes (16): SPMAP2, GBX2, TAF6, HSPB2, ZCCHC2, CORT, RHNO1, PTPRN2, CYP2W1, SLC35B3, VWA5B2, IGSF10, H4C14, AP1G2, RNASET2, MERTK
Column: Table_1.xlsx-S5-Unnamed_38

Genes (18): NRIP2, SYNJ2, FOXD4L6, MIER2, TBC1D7, TFR2, MISO1, ZNF532, HTR3A, TTF2, SLC7A7, CAMK2N2, GPC1, RARRES2, DNAAF5, YWHAQ, MAP3K2, DDOST
Column: Table_1.xlsx-S5-Unnamed_39

Genes (18): FOXD4L5, ZDHHC4, ZAN, DNAJC19, LATS1, ITGA10, PCSK4, RHEB, HSBP1L1, NRN1, EDAR, DFFA, CCDC77, CPNE6, MYT1L, IL10RA, RELCH, GPR35
Column: Table_1.xlsx-S5-Unnamed_40

Genes (18): TTC14, TOX4, QKI, C18orf63, FAM174C, ZNF3, CHST12, AADACL2, CCDC68, NOL7, IL18, SHH, RABL2A, PEX11B, LPIN1, CRACR2A, DFFB, HDLBP
Column: Table_1.xlsx-S5-Unnamed_41

Genes (17): WTAP, SERPINB12, DVL1, TMEM14C, CLASP1, ZKSCAN1, RNF126, PUM2, AGFG1, SLC4A2, GPR149, STT3A, REC8, CACNA2D4, HTR3C, RADIL, CD101
Column: Table_1.xlsx-S5-Unnamed_42

Genes (18): NTSR2, LEKR1, GFOD1, DHRS2, PAPOLB, SERPINB11, SMARCD3, DNAJB2, E2F2, PSD4, WDR18, SEC22B, ZSCAN21, KCNJ1, FBXL14, SPATA31A3, HTR3D, AKAP12
Column: Table_1.xlsx-S5-Unnamed_43

Genes (16): EFS, SEC11C, AKR1D1, NAALADL2, ELOVL2, ECE1, CHD1L, PLPPR3, SPATA31A5, KCNJ5, C1GALT1, UST, HTR2B, SH3YL1, DCP1B, IL36RN
Column: Table_1.xlsx-S5-Unnamed_44

Genes (16): FAM20C, B4GALNT3, HTR3E, PDE10A, MEGF6, VWA5A, TRIB2, SSBP1, OR4F17, PDE4DIP, PAK1IP1, DSEL, IRF9, SP110, TFPI2, IL36B
Column: Table_1.xlsx-S5-Unnamed_45

Genes (16): GRHL1, TRRAP, EPHA2, IGFBP2, CNTNAP3B, RBAK, CCDC39, PRMT5, IL37, TBXAS1, RAB32, ALPK2, RBM8A, MCAM, KISS1R, EXOC2
Column: Table_1.xlsx-S5-Unnamed_46

Genes (14): BUD31, CCBE1, KMT2A, INTS15, IL36A, TRAPPC12, TSPAN2, IQSEC3, TM9SF1, VIPR2, WRNIP1, ENO1, IGFBP5, KATNA1
Column: Table_1.xlsx-S5-Unnamed_47

Genes (14): SGCE, CEP43, MIDN, RNF152, NCAM1, IHH, SULT1C4, NBAS, DUSP22, EDDM3A, MICALL2, BCAS2, XRCC2, EPB41
Column: Table_1.xlsx-S5-Unnamed_48

Genes (14): SCAF8, R3HDM4, CXCR1, FBXL18, ZYX, EPHA8, NFRKB, LYRM4, DHRS4, CPSF3, AP4M1, TFCP2L1, LRTM2, WARS2
Column: Table_1.xlsx-S5-Unnamed_49

Genes (14): EPHB2, NNMT, TAB2, CXCR2, ARHGEF5, ATP5MF, RIPK3, PIAS3, INSIG2, DYNAP, SNTG2, TTYH3, SLC22A23, TMEM259
Column: Table_1.xlsx-S5-Unnamed_50

Genes (13): BLOC1S5, ZNF212, CCDC93, NPAT, ARPC1B, USP42, SASH1, SUPT16H, POLR3C, BOD1L2, ADI1, EXTL1, TPGS1
Column: Table_1.xlsx-S5-Unnamed_51

Genes (14): REEP6, HMSD, PSMG3, SYNE1, NRGN, ZNF282, ALLC, TXNIP, STEAP3, INHA, MCUR1, EYA3, ACIN1, AKAP9
Column: Table_1.xlsx-S5-Unnamed_52

Genes (13): TXNDC5, OPCML, CUL1, ACOXL, AP4B1, KHNYN, MTHFD1L, GRIN3B, SLC25A13, CHLSN, FABP3, KIDINS220, INPP5D
Column: Table_1.xlsx-S5-Unnamed_53

Genes (14): IPCEF1, SLC7A8, WDR35, TMEM14B, MISP, WDR3, CPLX4, PAFAH1B2, IRS1, WDR33, CARD11, FGR, TRIM24, POP7
Column: Table_1.xlsx-S5-Unnamed_54

Genes (13): RIOK1, TNRC18, TIAM2, RDH14, IWS1, PLK5, KCNJ13, MTOR, NGDN, MGAM, BET1, POU2AF1, MAN1A2
Column: Table_1.xlsx-S5-Unnamed_55

Genes (11): ARPC1A, DGKI, PPP2R1B, NUCLEOLIN, ADTRP, LDAH, LIMS2, FUCA1, C2CD4C, ADAM30, LRP10
Column: Table_1.xlsx-S5-Unnamed_56

Genes (12): FOXQ1, ZFAND2A, TINF2, STAG3, IFI6, FBXO5, HS1BP3, NDUFA10, ASIC3, IL36G, PTS, CD160
Column: Table_1.xlsx-S5-Unnamed_57

Genes (12): NBPF14, DPP10, PDIA4, RGS17, COX19, NECTIN1, CPSF4, GABRD, COLEC11, OR10G3, HUS1B, C19orf25
Column: Table_1.xlsx-S5-Unnamed_58

Genes (12): PTPN22, EPB41L5, UBE3C, SMC6, DLL1, RDX, OR10G2, COPS6, GALE, SNRNP48, NEU2, CBARP
Column: Table_1.xlsx-S5-Unnamed_59

Genes (12): MRPL18, FAM131B, GNB1, NOL10, RPS25, OR4E2, PDAP1, GPR146, PHGDH, CIMAP1D, SLC5A7, NPPC
Column: Table_1.xlsx-S5-Unnamed_60

Genes (12): CIDEB, AMZ1, ANAPC1, SC5D, SFN, LMTK2, RNF115, TCAF1, ADAMTSL5, PAX3, CLDN20, CYRIA
Column: Table_1.xlsx-S5-Unnamed_61

Genes (13): RNF182, CHMP4A, PDCD1, PEG10, DNAJB6, TMEM184A, BOLA1, NOX3, GPR3, NDUFS7, SOWAHC, RSAD2, SCN2B
Column: Table_1.xlsx-S5-Unnamed_62

Genes (12): ZKSCAN5, STXBP6, HAO2, PDE6D, TMEM185B, HCRTR1, NT5C1B, ABCF2, TFB1M, PHACTR1, SCN4B, BRAT1
Column: Table_1.xlsx-S5-Unnamed_63

Genes (13): SLC35F5, SERPINE2, ACP6, FASTK, SDHD, SLC39A2, MEX3D, BRI3, HDAC1, SNX9, SDK1, CMPK2, SMIM13
Column: Table_1.xlsx-S5-Unnamed_64

Genes (12): SYCP2L, TMEM177, EMC9, ST3GAL4, PPP1R7, GPHRB, ZBTB48, ABCB8, MPC1, FOXK1, TECPR1, MBOAT2
Column: Table_1.xlsx-S5-Unnamed_65

Genes (12): ZNF219, PRSS57, HMGN2, PTCD1, POLR1B, PSMD1, UNC93A, PAXIP1, SLN, MMD2, TRIM33, TMEM18
Column: Table_1.xlsx-S5-Unnamed_66

Genes (11): PTMA, GDAP2, RGPD5, SORL1, FBXO24, PXDC1, GMPR2, DAGLB, HMGCL, MTRF1L, OSR1
Column: Table_1.xlsx-S5-Unnamed_67

Genes (11): TTC32, SLC22A17, SRPRA, PTPRN, TENT5C, PILRB, NUP205, CHCHD5, CCZ1B, HPCA, RMND1
Column: Table_1.xlsx-S5-Unnamed_68

Genes (11): SLC29A4, HAUS4, CLEC5A, CIMIP5, PHF10, SLC22A15, FAM217A, HSPG2, ST14, NIFK, PILRA
Column: Table_1.xlsx-S5-Unnamed_69

Genes (11): SLC66A3, TAGLN, ERMARD, HTR1D, RPL37A, ACTL6B, ZC3H8, OLFML3, MKRN1, RSPH10B, C14orf119
Column: Table_1.xlsx-S5-Unnamed_70

Genes (8): ST6GAL2, AGPAT4, SAG, HTR6, RNF31, CNTNAP2, ASB4, TECTA
Column: Table_1.xlsx-S5-Unnamed_71

Genes (12): IL38, DCLRE1B, ANKIB1, RBM23, GIMAP2, CCL20, ID3, UNCX, THY1, TULP4, LRATD1, CAGE1
Column: Table_1.xlsx-S5-Unnamed_72

Genes (10): UPK2, SAMD9, VTCN1, PLEKHG1, OR2F1, COL28A1, SLC4A3, TNFRSF9, GDF7, MYLK4
Column: Table_1.xlsx-S5-Unnamed_73

Genes (11): ZCWPW1, SIKE1, TUBB2B, STMN1, CYS1, ZBTB16, SFT2D3, ARID1B, SLC13A4, ARHGEF40, SLC11A1
Column: Table_1.xlsx-S5-Unnamed_74

Genes (12): METTL3, TRIM45, ELFN1, ATP6V1C2, ZNF202, TPK1, C6orf52, TRAPPC14, LCK, TMEM87B, TMEM181, SP100
Column: Table_1.xlsx-S5-Unnamed_75

Genes (11): MATN1, SPP2, LTB4R2, PPP1R9A, VANGL1, GRID2IP, PSMG4, RNASEH1, DENND2A, CUL5, ZBTB2
Column: Table_1.xlsx-S5-Unnamed_76

Genes (10): REG4, LIMS3, SDR39U1, BARX2, MFAP2, ALKAL2, VPS50, ZNF777, SMOC2, TNP1
Column: Table_1.xlsx-S5-Unnamed_77

Genes (9): POLR3GL, BAIAP2L1, TNS1, MTHFR, RPGRIP1, IAH1, ULBP3, ZPR1, TMEM176B
Column: Table_1.xlsx-S5-Unnamed_78

Genes (10): ERVFRD-1, PMS2, NDRG2, USP2, MEPCE, CNTNAP5, HIPK2, TUBA4A, NBL1, DCPH1
Column: Table_1.xlsx-S5-Unnamed_79

Genes (10): FBLN7, PCSK7, VIL1, NYNRIN, PPP1R3G, SDHAF3, ZNF697, WDR91, ZDHHC14, NPPA
Column: Table_1.xlsx-S5-Unnamed_80

Genes (8): C2orf76, WNT6, REPIN1, NPPB, ADGB, SMURF1, HOMEZ, HTR3B
Column: Table_1.xlsx-S5-Unnamed_81

Genes (10): TMEM37, ATP6V0A4, OPRD1, XRCC5, MAB21L3, FRMD1, CHD8, GATAD1, ZW10, TMEM170B
Column: Table_1.xlsx-S5-Unnamed_82

Genes (9): C14orf93, TAS2R3, ZNF142, H3C14, MSGN1, TTL, UBE4A, PAFAH2, MOSPD3
Column: Table_1.xlsx-S5-Unnamed_83

Genes (10): LIX1L, CKAP2L, PAX7, EI24, OCM, ABHD4, SCG2, TAS2R4, GEN1, GIGYF1
Column: Table_1.xlsx-S5-Unnamed_84

Genes (9): CYP3A43, EDDM3B, PEX10, RRM2, FEZ1, CCDC170, ZNG1B, CUL3, PRKAG2
Column: Table_1.xlsx-S5-Unnamed_85

Genes (9): SYT6, LUC7L2, CDH24, PEX14, ARHGAP32, RSPH10B2, MYCT1, CASD1, DGKD
Column: Table_1.xlsx-S5-Unnamed_86

Genes (8): STK16, ZNF655, PGD, ULBP2, HJV, C2CD2L, MRPS33, METTL17
Column: Table_1.xlsx-S5-Unnamed_87

Genes (8): PIK3CD, NUB1, PVRIG, PER2, RBM7, ANKRD35, IL25, ULBP1
Column: Table_1.xlsx-S5-Unnamed_88

Genes (8): GAL3ST4, THTPA, TAS2R5, DENND2C, PLA2G2A, CCDC138, CDK5R2, MPZL2
Column: Table_1.xlsx-S5-Unnamed_89

Genes (11): PPP1R14C, FAM110C, PPIAL4A, HYOU1, RBAK-RBAKDN, IPO4, C1QL2, CNOT9, OR2AE1, CHPF2, PLA2G5
Column: Table_1.xlsx-S5-Unnamed_90

Genes (8): RSPH3, FOXD4L1, PLOD1, LRRFIP1, NCAPG2, TSC22D4, DCAF11, ATP5MG
Column: Table_1.xlsx-S5-Unnamed_91

Genes (9): CHCHD3, NBPF11, TTLL2, EXOSC10, RBM48, ADAMTS8, CFAP221, JPH4, GPR55
Column: Table_1.xlsx-S5-Unnamed_92

Genes (10): RNASE7, MTLN, PPP1R8, DYNC2I1, ZNF394, FBXO30, TREH, NUDT17, TRIP12, RAD51AP2
Column: Table_1.xlsx-S5-Unnamed_93

Genes (7): RAB2B, FAM120B, ECEL1, PRKCZ, TMEM140, CEP164, SPAG17
Column: Table_1.xlsx-S5-Unnamed_94

Genes (8): IGSF9B, HIPK1, AJUBA, GIMAP4, RGPD4, EIF4E2, FNDC1, PTAFR
Column: Table_1.xlsx-S5-Unnamed_95

Genes (9): TRIM4, NBPF15, LRP11, ZFHX2, GIMAP5, EXPH5, TTLL4, CYP27C1, RAP1GAP
Column: Table_1.xlsx-S5-Unnamed_96

Genes (9): ANKRD34A, SH3RF3, RBBP4, CARMIL3, BHLHA15, HDAC4, SERAC1, PHLDB1, TMEM176A
Column: Table_1.xlsx-S5-Unnamed_97

Genes (8): SAMD9L, SIK2, TRPV6, FARP2, RHCE, PPIL4, H2AC21, PPP1R3E
Column: Table_1.xlsx-S5-Unnamed_98

Genes (9): NCAPD3, AGK, FARSB, RHD, ZC3H6, H3C15, DHRS1, PDE10A, ZSCAN25
Column: Table_1.xlsx-S5-Unnamed_99

Genes (7): SYTL3, RPA2, TRPV5, CMTM5, ABCB6, ARHGEF12, ZBED8L
Column: Table_1.xlsx-S5-Unnamed_100

Genes (7): ARPC2, PPP1R35, ZC3HAV1, SIK3, TPPP2, SFT2D1, RPL11
Column: Table_1.xlsx-S5-Unnamed_101

Genes (7): RNASE8, GPC2, RPL22, VSIG2, GINM1, ARL4C, AKR1B10
Column: Table_1.xlsx-S5-Unnamed_102

Genes (8): NT5C1B-RDH14, RAMP1, ACTR3B, RPS6KA1, MRPL52, TAGAP, TMEM130, BACE1
Column: Table_1.xlsx-S5-Unnamed_103

Genes (7): DDI2, STXBP5, TRIM29, PSMB11, SPEG, DENND11, NYAP1
Column: Table_1.xlsx-S5-Unnamed_104

Genes (8): CNPY4, MDP1, CADM1, SULT1C3, PACRG, ESYT2, NMUR1, SCNN1D
Column: Table_1.xlsx-S5-Unnamed_105

Genes (7): ZNF398, POU2F3, HEPACAM2, RAET1E, FITM1, STK25, SDHB
Column: Table_1.xlsx-S5-Unnamed_106

Genes (8): COPS8, KIAA1549, MBLAC1, CNKSR3, NBPF9, SRSF4, REM2, HINFP
Column: Table_1.xlsx-S5-Unnamed_107

Genes (8): NOP9, SKI, BCL2L15, KMT2C, REXO2, CAPN10, FAM133B, RAET1L
Column: Table_1.xlsx-S5-Unnamed_108

Genes (7): SLC2A5, RGPD8, ADCY4, PNLDC1, SP140, H2BC18, EXOC4
Column: Table_1.xlsx-S5-Unnamed_109

Genes (6): OR8B8, GALNT11, SLC9A1, H4C15, IKZF2, ZNF789
Column: Table_1.xlsx-S5-Unnamed_110

Genes (8): PASK, OR8G1, DACT2, RGPD6, GJC3, LMBR1, SRM, TSSK4
Column: Table_1.xlsx-S5-Unnamed_111

Genes (6): PPIAL4G, TIMM8B, ATG4B, TAF12, DHRS4L2, C6orf118
Column: Table_1.xlsx-S5-Unnamed_112

Genes (5): TCEA3, OBSL1, NOM1, OR8B2, PPIAL4D
Column: Table_1.xlsx-S5-Unnamed_113

Genes (6): LAMTOR4, PARP12, ACAD8, ELOA, WDR27, DNPEP
Column: Table_1.xlsx-S5-Unnamed_114

Genes (7): OR5AU1, LRRD1, CREB3L2, TNFRSF1B, B3GAT1, SHPRH, SH3BP4
Column: Table_1.xlsx-S5-Unnamed_115

Genes (5): SRGAP2B, LRRC61, KCNE4, DCPS, TP73
Column: Table_1.xlsx-S5-Unnamed_116

Genes (7): PRR18, PPIAL4A, ZBTB44, KPNA7, CYREN, TNFRSF4, NGEF
Column: Table_1.xlsx-S5-Unnamed_117

Genes (5): THYN1, SPACDR, RNASE13, ZBTB17, ZC3H12D
Column: Table_1.xlsx-S5-Unnamed_118

Genes (6): PNKD, DDX25, IFT56, SLC30A2, GPHRA, NUP43
Column: Table_1.xlsx-S5-Unnamed_119

Genes (7): KDM7A, LUZP1, RAET1G, SNED1, TMEM253, PPIAL4C, NTM
Column: Table_1.xlsx-S5-Unnamed_120

Genes (7): TMUB1, GIGYF2, SUMO4, CDON, H3C13, PRDM2, CBLN3
Column: Table_1.xlsx-S5-Unnamed_121

Genes (7): C6orf120, SPDYE3, SIDT2, LAPTM5, RUMY2, IFT54, SLC37A3
Column: Table_1.xlsx-S5-Unnamed_122

Genes (6): ABCA12, TRAPPC4, PTP4A2, SAMD5, KRABD3, H2AC19
Column: Table_1.xlsx-S5-Unnamed_123

Genes (6): IYD, SPA17, RUMY4, CNPPD1, SLC35B4, ARID1A
Column: Table_1.xlsx-S5-Unnamed_124

Genes (6): NBPF11, PLXNA4, SMARCAL1, NEDD8-MDP1, C11orf71, MMP23B
Column: Table_1.xlsx-S5-Unnamed_127

Genes (7): ANO7, BCL2L2-PABPN1, ZC3HAV1L, ROBO4, GTF2H5, GPHRB, MMP23B
Column: Table_1.xlsx-S5-Unnamed_128

Genes (5): AGAP3, ANKMY1, PPIAL4F, YARS1, BTG4
Column: Table_1.xlsx-S5-Unnamed_131

Genes (6): ASB1, OR9A4, PPIAL4E, ALDH4A1, ATP5MF-PTCD1, TTC12
Column: Table_1.xlsx-S5-Unnamed_133

Genes (6): TMEM242, FOXRED1, TNFRSF25, CYP3A7-CYP3A51P, TMEM139, UGT1A10
Column: Table_1.xlsx-S5-Unnamed_136

Genes (5): NOBOX, TNFRSF14, SCN3B, UGT1A8, NBPF10
Column: Table_1.xlsx-S5-Unnamed_137

Genes (38): PAX9, PARD3, TBCD, APLP2, ANK1, ERBB2, AADAC, CA9, FGFR1, GRK2, FGF9, ACTL6A, PTPN13, NFATC1, EGFR, KIAA0825, BIRC2, ATP4B, CCSER1, PTPRD, DNAJB9, CLNS1A, LRRN3, FAT1, CDKN2A, CEBPD, WWOX, CSMD1, OR8U1, ITGAV, NCKAP5, TINAG, TGIF1, LRP1B, PROS1, TPRG1, CNNM3, SLC35D4
Column: Table_1.xlsx-S6-genes_in_wide_peak

Genes (32): GRB7, ALDH3B2, PGM5, ATP5MC3, ETS1, FN3K, NDUFS6, AHCY, MYOM1, FNTA, NSUN3, ANKRD39, CTTN, LANCL2, BIRC3, PDE4D, MLANA, LRRC1, COL4A1, CDH13, CPM, OR8U3, NKX2-1, NDUFC2, NDUFB5, KAT6A, ALDH1A3, NSD3, CD72, CTDP1, GJA3, AGTR1
Column: Table_1.xlsx-S6-Unnamed_5

Genes (32): TXNL4A, GJB2, MLIP, ARL13B, FN3KRP, LPIN2, FAM178B, CP, VOPP1, FLI1, NKX2-8, THAP5, PAK1, LETM2, ZNF658, MCM4, LRBA, ASIC1, COL4A2, SDHA, IKZF3, GLDC, PPFIA1, PIK3CA, IGF1R, NPR2, IFNG, MMP1, ASIP, CHN1, GSTP1, OR5M3
Column: Table_1.xlsx-S6-Unnamed_6

Genes (28): ACAT1, ZNF750, DHFR2, CPA3, NDUFV1, MYL12A, KCNJ1, SOX2, PRKDC, TUBA3C, ALPI, SPATA31A7, CHRNA1, ADNP2, MIEN1, CTSO, MEF2A, E2F1, MMP3, THRSP, F7, SEMA4C, OR5M8, MBIP, INSL4, ACVR1B, SLC6A3, LYZ
Column: Table_1.xlsx-S6-Unnamed_7

Genes (31): KCNJ5, ZMYM2, CPB1, ATF2, MMP7, JAK2, ANG, SLC9A3, CNTNAP3, QTGAL, PGAP3, EPHA3, BRMS1L, FXR1, KCNG2, TLE5, GAB2, F10, MDM2, ETFDH, ACRV1, SNTA1, ALPP, OR5M11, MYL12B, SNAI2, ANKRD23, TESK1, ACVRL1, PCSK6, PPP1CA
Column: Table_1.xlsx-S6-Unnamed_8

Genes (29): GAS6, ADCY6, WIPF1, PTPRCAP, TERT, METRNL, NFRKB, FGA, SALL3, APEX1, GBE1, GYG1, ANKRD20A1, EPHA6, OR5AR1, MMP8, NFIB, AMH, INSM2, ALPG, TLN1, EIF2S2, CNOT2, USP13, IFT88, UBE2V2, SNRPA1, APOA1, AAMDC
Column: Table_1.xlsx-S6-Unnamed_9

Genes (30): PTPRD, CHSY1, CHRND, FGB, MMP10, RSF1, AMPD1, TPM2, ACHE, TM4SF1, CBFA2T2, GPR27, ING1, ZMYM5, STX19, RAD9A, RBFA, PTPRB, BCL2L2, ALOX5AP, KCNMB2, TRIP13, SLC25A21, OR9G4, ATP5F1D, CASP2, APOA4, ABCD2, OPCML, SPIDR
Column: Table_1.xlsx-S6-Unnamed_10

Genes (30): ATP7B, PXMP4, ATP11B, PDCD6, ASNS, AQP2, AZU1, LAMP1, RALGAPA1, APOC3, MMP12, RLN1, PTPRR, SLC66A2, USP35, SAP18, OR5AP2, FGG, ST14, RPS6KB2, RHOC, RECK, CLXN, TMEM252, SYNM, CDK5, HTR1F, MBNL1, CHRNG, CEBPE
Column: Table_1.xlsx-S6-Unnamed_11

Genes (28): MMP13, PARD6G, AQP5, RGP1, KCNMB3, RLN2, P2RY1, AZGP1, RAP1B, HCN2, CLCN1, GBX2, BARX2, POMK, CMA1, KCTD14, MITF, OR5M9, AIP, ATP1A1, ARCN1, BRCA2, GJB6, ZNG1E, SLC12A7, GLRB, GRK1, RALY
Column: Table_1.xlsx-S6-Unnamed_12

Genes (29): ATP9B, RUSC2, CALCR, RCBTB2, ZNF639, SOX1, TYRP1, GRIA2, AAMP, TSPAN8, MMP20, INPP5D, TPPP, LINS1, PITPNM1, MAPRE1, PFN2, OR5M10, ATM, BCL9, LTB4R, AQP6, ARHGAP32, DPP6, BSG, ALG8, LATS2, HGSNAT, CNTN3
Column: Table_1.xlsx-S6-Unnamed_13

Genes (30): YEATS4, CREB3, CDK2AP2, CAPZA1, CRYL1, SELENOS, ARF3, KRIT1, POU1F1, ACADL, MPDZ, EXOC3, CTSG, ADAMTS8, HSBP1L1, GUCY1A1, NCOA6, RAP2B, CPB2, FXYD2, TFDP1, INTS4, YAP1, EN2, PEX5L, FOXD4L3, POTEA, CDC34, KCNJ13, OR5M1
Column: Table_1.xlsx-S6-Unnamed_14

Genes (28): UNC13B, GUCY1B1, IGSF9B, PPDPFL, NEU2, CDK6, DAD1, CASQ2, CIRBP, BPIFA1, HMGA2, GDPD4, SIAH2, PROS1, CUL4A, TTC23, CEP126, EPHA1, IL17D, OR9G1, KDM2A, CER1, ATF1, ELF1, ATIC, CXCR5, FOXD4L4, DCUN1D1
Column: Table_1.xlsx-S6-Unnamed_15

Genes (28): MPHOSPH8, DYRK2, SPAG8, CASP1, BARD1, CDK5RAP1, ROBO1, CACNB3, AP1S1, NCAPD3, FOXG1, ALPL, ESD, CNN2, LRRK1, AQP11, CLCF1, NPPC, IRS2, HLTF, NPY1R, RCL1, MMP27, OR5AK2, EPHB6, CD2, MFN1, IRX4
Column: Table_1.xlsx-S6-Unnamed_16

Genes (28): GZMH, LGR5, OR8U8, INSL6, TP53INP2, CABP2, MRPL47, FOXO1, CCNT1, EZH2, SIT1, CD58, KCTD21, CASP4, CFAP300, RERE, PDE6D, PROZ, COL1A2, NPY2R, TM4SF4, ACAD8, TM2D3, BCS1L, PSPC1, ROBO2, CEP72, CSNK1G2
Column: Table_1.xlsx-S6-Unnamed_17

Genes (29): NECAB3, CUX1, CCT2, KDM4C, XPO4, MLNR, TMEM8B, CLRN1, GZMB, ARHGEF7, GBX1, SSH3, AHRR, NDUFC2-KCTD14, NPY5R, B3GAT1, TMF1, SPATA31A6, TARS3, CNTN1, CASP5, OR9G9, GNB4, CPS1, FCGR1A, PTMA, TMEM123, CFD, C1QA
Column: Table_1.xlsx-S6-Unnamed_18

Genes (24): CREB1, BPIFB2, GATB, CYP3A7, ZMAT3, CDC16, HNRNPC, CGGBP1, LRRC28, TSC22D2, MNX1, CABP4, FRS2, ARID3A, CBL, GTF2F2, ZBTB44, RANBP6, COL2A1, SAG, MRPL57, OR2S2, MRPL36, C1QB
Column: Table_1.xlsx-S6-Unnamed_19

Genes (24): DNAJC19, FMO5, CORO1B, UBA3, CD3D, HTR5A, THYN1, GBA2, CPSF6, CD274, PLRG1, SPP2, TPTE2, BRD9, P2RY14, EIF4B, EFNA2, CYP3A4, C1QC, CRYBA2, TUBGCP3, ASB7, MMP14, DYNLRB1
Column: Table_1.xlsx-S6-Unnamed_20

Genes (25): RNF13, DGKD, IRX1, ELANE, CA6, AK3, PPID, GJA5, NTM, HMGB1, LYSMD4, CD3E, INSIG1, EEF1AKMT1, HINT2, CELA1, RASA3, ARL6IP5, MYH6, ITCH, CARNS1, CRYGA, TTC14, WIF1, CYP3A5
Column: Table_1.xlsx-S6-Unnamed_21

Genes (25): POLD4, PLGRKT, CD3G, SKA3, KCNH2, GJA8, WWTR1, CRYGB, ARHGEF39, CAPZB, PGPEP1L, ATP11A, IRAK3, HTR2A, MYH7, RPS3A, CYP51A1, PDZRN3, ZDHHC11, PRDM10, GAMT, MAP1LC3A, CCDC39, GPD1, ECEL1
Column: Table_1.xlsx-S6-Unnamed_22

Genes (24): DLX5, HMGCS2, CASP9, CHEK1, KPNA3, FRMD4B, NR4A1, MCF2L, CRYGC, KEL, TMEM8B, LPCAT1, ZNF341, SFRP2, RIC1, GRIP1, TMEM134, SERP1, GNA11, ADAMTS17, NEDD8, TP53AIP1, EIF4E2, MICU2
Column: Table_1.xlsx-S6-Unnamed_23

Genes (22): GPR171, DLX6, BPIFB1, IGFBP6, CRYAB, NFATC4, TDO2, CLPTM1L, RUNX3, GNA15, ZDHHC20, CRYGD, ARL4C, JAM3, LEMD3, SLC9D1, HSD3B1, NOS3, ERMP1, UNC93B1, LCP1, RYBP
Column: Table_1.xlsx-S6-Unnamed_24

Paper: PMC8739483 (part 1 of 3)
